Source: Rummagene, which extracts columns of genes from supplementary tables. Genes are given as human symbols even where the study used another organism, and not in the table's order.

Genes (6): F10 F11 F2 F3 F8 F9
Column: main.nxml--Formulation; main.nxml--Unnamed_0
Caption: NLCs formulation. In vitro release data were fitted to various kinetic models. Table 6, **Table 7**  Parameters of the Korsmeyer-Peppas kinetic model after fitting release data of different NLCsR2F1F2F3F4F8F9F10F11

Paper: PMC6811934
